Gene lists read by software from the paper's tables and supplementary files (Rummagene). Names were converted to human gene symbols, whatever the organism studied; row order is not kept.

Genes (2090): A2M, AACS, AADAT, AARD, ABCA6, ABCB10, ABCB5, ABCC5, ABCD1, ABHD17C, ABHD2, ABHD3, ABI2, ABLIM2, ACADSB, ACAN, ACOT13, ACOT7, ACOX2, ACP2, ACP6, ACSF2, ACSL1, ACTN1, ACVR1, ADAM17, ADAM19, ADAM23, ADAM9, ADAMTS15, ADAMTS17, ADAMTS3, ADCY3, ADD3, ADGRB1, ADGRG6, ADISSP, ADM, ADORA2B, ADPGK, ADRA2C, ADSS2, AFAP1L2, AFF2, AFF3, AFG3L2, AFTPH, AGO1, AGO3, AHNAK2, AHR, AHRR, AIFM1, AIMP2, AK2, AK4, AK5, AKAP1, AKAP12, AKAP9, AKIRIN2, AKR1A1, AKR1B10, AKT3, ALAS1, ALDH18A1, ALDH3A2, ALDH7A1, ALPK2, AMACR, AMD1, AMDHD2, AMIGO2, AMMECR1, AMOT, AMOTL1, AMPH, ANGPT1, ANKH, ANKIB1, ANKRD27, ANKRD29, ANKRD30B, ANKRD33B, ANKRD44, ANKS1A, ANKS1B, ANKS6, ANO6, ANTXR1, ANXA1, ANXA5, ANXA9, AOPEP, AP1AR, AP1S2, AP2S1, AP3M2, AP3S2, AP5B1, AP5Z1, APLP2, APMAP, APOBEC3G, APOD, APOE, APOLD1, APP, APPBP2, APPL2, AR, ARB2A, ARFGAP1, ARFIP1, ARHGAP24, ARHGAP29, ARHGAP35, ARHGAP39, ARHGAP5, ARHGEF4, ARHGEF5, ARIH2, ARK2N, ARL15, ARL3, ARLN, ARMCX2, ARNT2, ARRB1, ARRDC3, ARRDC4, ARSB, ARSD, ARSG, ARSJ, ARSK, ART3, ASAH1, ASB1, ASB2, ASB9, ASH2L, ASPNAT, ASRGL1, ATAD3B, ATF6, ATF7IP2, ATOH8, ATP10A, ATP10B, ATP10D, ATP11B, ATP1B1, ATP1B3, ATP5F1C, ATP6AP2, ATP6V0D2, ATP6V1C1, ATP6V1G1, ATP6V1H, ATRAID, ATRN, ATRNL1, ATXN3, AURKB, AUTS2, B3GALNT1, B3GALT1, B3GALT2, B3GAT1, B3GNT5, B4GALNT3, B4GALT4, BAAT, BAG3, BAG5, BAIAP2L1, BAIAP2L2, BAMBI, BAZ2A, BAZ2B, BBOX1, BBS12, BBX, BCAN, BCAR3, BCAS3, BCL6, BCL9, BDNF, BEND6, BEST1, BFAR, BFSP1, BHLHE40, BHLHE41, BICD1, BICD2, BIRC7, BLTP3A, BMAL2, BMI1, BMP2, BMP7, BMP8B, BMPER, BMPR1A, BNC2, BOD1, BPNT2, BRD10, BRIX1, BRWD3, BTD, BTG1, BUB1, BZW2, C12orf75, C1GALT1C1, C1QTNF3, C1orf21, C21orf91, C22orf23, C2orf72, C3AR1, C3orf70, C5orf15, C5orf22, C5orf47, C6orf89, C8orf33, CA13, CA14, CA8, CABLES1, CADM4, CADPS, CALB2, CAP2, CAPG, CAPN5, CAPRIN2, CARD14, CASD1, CASK, CAV1, CAV2, CAVIN1, CAVIN3, CBX5, CBX7, CCDC136, CCDC186, CCDC25, CCDC43, CCDC50, CCDC81, CCDC85C, CCL3, CCN3, CCNG1, CCPG1, CCR1, CCT2, CCT5, CD151, CD164, CD200, CD276, CD44, CD46, CD58, CD63, CD68, CD81, CD82, CD99L2, CDC16, CDC20, CDC25A, CDC25B, CDC42BPG, CDC42EP3, CDC50A, CDCA7, CDH1, CDH2, CDH4, CDH7, CDK18, CDK19, CDK2, CDK5R1, CDK6, CDKN2B, CDKN2C, CDS2, CDV3, CEMIP, CENPV, CEP126, CEP15, CEP170, CEP70, CEP85L, CERK, CERKL, CFAP20, CFAP20DC, CFAP298, CFAP61, CFI, CGN, CHAF1B, CHCHD3, CHCHD6, CHD2, CHL1, CHMP1B, CHN1, CHORDC1, CHPF2, CHPT1, CHRM3, CHRNA6, CHST11, CHST2, CHST6, CHST7, CHSY1, CHSY3, CHUK, CIPC, CISH, CIT, CKAP4, CKMT1A, CKMT1B, CLASP1, CLCN7, CLDN2, CLIC4, CLIP3, CLK4, CLMN, CLN5, CLN6, CLN8, CLSTN1, CNIH1, CNIH3, CNKSR3, CNOT12, CNOT6, CNP, CNPY4, CNTN6, CNTNAP3, CNTNAP3B, CNTRL, COL11A1, COL16A1, COL18A1, COL22A1, COL27A1, COL4A1, COL4A2, COL5A1, COL6A5, COLGALT2, COPA, COPS8, COQ8A, CORO1C, CORO2A, CORO2B, COTL1, CPD, CPPED1, CREB3, CREBRF, CRELD2, CRIM1, CRIP2, CRTC3, CRY1, CRYAB, CSGALNACT1, CSK, CSMD3, CSPG4, CSPG5, CSRP1, CSRP2, CST1, CSTPP1, CTBS, CTDSP2, CTHRC1, CTNNAL1, CTNNB1, CTNNBIP1, CTR9, CTSB, CTSD, CTSH, CTSL, CTTNBP2NL, CUBN, CX3CL1, CXADR, CXCL16, CXCL8, CXCR4, CXXC5, CYB5D2, CYB5R2, CYCS, CYFIP2, CYP27C1, CYP4F11, CYP7B1, CYTH3, DAAM2, DAB2, DAB2IP, DAG1, DAZ1, DAZ2, DBR1, DBT, DCBLD1, DCBLD2, DCC, DCLK1, DCLRE1C, DCPH1, DCT, DCUN1D3, DDIT4, DDR2, DDX39A, DDX5, DDX56, DENND4A, DEPTOR, DFFA, DGKI, DGUOK, DHRS1, DISP1, DIXDC1, DKC1, DLX1, DLX2, DMRTA1, DNAAF5, DNAH6, DNAH9, DNAJB11, DNAJB4, DNAJC10, DNAJC18, DNAJC3, DNASE1L1, DOCK3, DOCK4, DOCK5, DOCK9, DOK5, DPYSL3, DPYSL4, DPYSL5, DRAP1, DSP, DST, DSTN, DTNBP1, DTX3L, DTX4, DUS3L, DUSP1, DUSP10, DUSP16, DUSP2, DUSP5, DUSP6, DYNC2LI1, DYNLT3, ECE1, EDARADD, EDEM1, EDIL3, EDNRB, EEA1, EEF1A2, EEF2K, EEIG2, EEPD1, EFHC1, EFHD2, EFR3B, EGFL8, EGLN3, EGR1, EGR3, EHBP1, EHBP1L1, EHD1, EHD4, EIF3B, EIF3K, EIF4A3, EIF4E3, EIF5A2, ELAVL1, ELF1, ELMO1, ELMOD1, ELOVL2, ELOVL4, EMB, EMC1, EMC10, EMC7, EMILIN1, EMILIN2, EMP2, EMSY, EMX2, ENAH, ENC1, ENDOD1, ENPP1, ENPP4, ENTPD1, ENTPD4, EPAS1, EPB41L2, EPB41L4B, EPB41L5, EPCAM, EPHA3, EPHA5, EPHB1, EPHB3, EPHX1, ERBB3, ERCC1, ERGIC1, ERGIC2, ERICH1, ERLEC1, ERLIN1, ERLIN2, ERO1B, ERP44, ERRFI1, ESRP1, ETFB, ETS1, ETV1, ETV5, ETV6, EVA1A, EVC, EXOC6B, EXOSC2, EXT2, EXTL1, EXTL2, EYA1, EZR, F2RL1, F5, FAAP20, FADS3, FAF2, FAM110B, FAM133A, FAM135B, FAM149A, FAM168A, FAM174B, FAM234A, FAM3A, FAM3C, FAM53B, FAM78A, FAM78B, FAM89A, FAM89B, FAM8A1, FANCE, FANCL, FARP2, FASTKD1, FASTKD2, FAXC, FAXDC2, FBRSL1, FBXL20, FBXL7, FBXO32, FBXO41, FCMR, FEM1C, FEN1, FERMT2, FEZF1, FGD4, FGF1, FGF13, FGF14, FGF2, FGFBP3, FGFRL1, FHOD3, FICD, FKBP14, FKBP7, FLRT3, FLT1, FLVCR1, FLVCR2, FMNL3, FNBP1, FNBP1L, FNDC10, FNDC3A, FNDC3B, FNIP2, FNTB, FOSL1, FOXC1, FOXD2, FPGT, FREM1, FREM2, FRMD4A, FRMD4B, FRMD6, FRMD8, FSCN1, FST, FSTL5, FTH1, FURIN, FUS, FUT4, FUT8, FXYD6, FYB1, FYCO1, FZD1, FZD4, FZD6, FZD7, FZD8, G6PC3, G6PD, GABARAPL1, GABRA5, GABRB3, GALNT10, GALNT14, GALNT2, GALNT3, GALNT7, GAPDH, GAPDHS, GAREM1, GAREM2, GARS1, GAS6, GAS7, GASK1B, GATAD2A, GBE1, GBP1, GBP2, GBX2, GDPD5, GFPT2, GGCX, GGPS1, GINM1, GIT2, GJA3, GJB1, GK, GLB1L3, GLDC, GLE1, GLG1, GLI3, GLUD2, GMPR, GNAL, GNAQ, GNAS, GNE, GNG12, GNG2, GNG4, GNS, GOLGA4, GOLM1, GOLM2, GOSR1, GOT1, GPAT3, GPAT4, GPATCH2, GPATCH4, GPC1, GPC3, GPC4, GPC6, GPD1, GPR107, GPR143, GPR153, GPR155, GPR157, GPR27, GPR37, GPR55, GPR85, GPRC5B, GPRIN3, GPSM2, GPX8, GRAP2, GREB1, GREB1L, GRID1, GRK3, GRK5, GRK6, GRPR, GSK3B, GSTA4, GSTK1, GSTO1, GTF2H5, GUCY1A2, GULP1, GXYLT2, GYG1, GYG2, H1-0, H2AZ1, HACD1, HAPLN1, HAS2, HAS3, HBP1, HDAC11, HDAC9, HECTD3, HEG1, HERC5, HES2, HEXA, HEXB, HEY1, HFE, HHAT, HHIPL2, HIBCH, HIPK2, HIVEP3, HKDC1, HLA-DPA1, HM13, HMCN1, HMG20B, HNRNPD, HNRNPDL, HNRNPF, HOMER2, HOOK1, HOOK3, HOXB6, HOXB7, HOXD1, HPGD, HPN, HPS3, HPSE, HR, HRCT1, HRG, HRNR, HS3ST1, HS6ST2, HSPA12A, HSPA13, HSPA14, HSPA4, HSPA4L, HSPA5, HSPD1, HSPG2, HTRA1, HYOU1, ICAM1, ICAM5, ID1, IDH1, IDH3A, IFI16, IFI44, IFITM3, IFNAR1, IFRD1, IFT70A, IFT80, IGF1R, IGF2BP3, IGFBP3, IGFBP5, IGIP, IKBIP, IL10, IL12RB2, IL13RA1, IL13RA2, IL15, IL16, IL17B, IL17D, IL1RAPL2, IL27RA, IL6R, ILKAP, IMP4, INCENP, INPP5F, INSR, INTS10, INTS15, INTS3, INTS9, INTU, IPO8, IQGAP2, IRF4, IRS1, IRS2, IRX6, ISM1, ISOC1, ITFG1, ITGA1, ITGA10, ITGA2, ITGA3, ITGA5, ITGA6, ITGA9, ITGB1, ITGB1BP1, ITGB3, ITGB5, ITIH5, ITIH6, ITM2B, ITPKB, ITPR2, ITPR3, ITPRID2, ITSN1, IVNS1ABP, JAM2, JAZF1, JMJD6, JMY, JPT1, KALRN, KAZN, KBTBD11, KBTBD8, KCNAB1, KCNAB2, KCNC4, KCNH1, KCNJ10, KCNMA1, KCNMB4, KCNN2, KCNN4, KCNS3, KCTD12, KCTD15, KCTD7, KDM3A, KDM5A, KDM7A, KHDRBS1, KHDRBS3, KIAA0040, KIAA0408, KIAA0513, KIAA0930, KIAA1549L, KIF13A, KIF13B, KIF16B, KIF21A, KIF26A, KIF3C, KIF5C, KIF6, KIN, KIRREL1, KLF8, KLF9, KLHL20, KLHL28, KLHL29, KLHL36, KMT5B, KRCC1, KREMEN1, KRT15, KRTAP19-1, KRTAP7-1, KYNU, L1CAM, L2HGDH, L3HYPDH, LAMA4, LAMB1, LAMB3, LAMC1, LAMC3, LAPTM4A, LAPTM5, LCP2, LCTL, LDB3, LECT2, LEF1, LEPROT, LETMD1, LGALS3, LGI3, LIF, LIFR, LIMD1, LIMK1, LIMK2, LIN28B, LINGO1, LINGO2, LINS1, LITAF, LIX1L, LMAN1, LMAN2, LMAN2L, LMLN, LMO7, LNX1, LNX2, LOC102723996, LONP2, LONRF1, LOXL2, LOXL3, LPAR3, LPIN1, LPP, LPXN, LRATD2, LRFN4, LRP1, LRP2, LRP6, LRP8, LRRC15, LRRC28, LRRC3, LRRC8D, LRRFIP1, LRRK2, LSAMP, LTBP3, LUZP1, LYSET, LYZ, LZTS1, M6PR, MACF1, MACROH2A1, MAD1L1, MAF, MAFB, MAFF, MAFK, MAGEA10, MAGEC1, MAGED1, MAGED2, MAGI1, MALSU1, MAML1, MAML2, MAML3, MAN1A2, MAN2A2, MAN2B2, MANBA, MANEA, MANF, MAOB, MAP2, MAP3K20, MAP3K5, MAP3K9, MAP4K3, MAP4K4, MAP4K5, MAPK8, MAPK9, MAPKAPK3, MAPRE3, MARCKSL1, MARS2, MATN2, MBD5, MBL2, MBNL2, MBOAT1, MBOAT2, MBP, MBTPS1, MCAM, MCC, MCIDAS, MCL1, ME1, MED10, MED15, MED9, MEGF8, MEGF9, MEMO1, MERTK, METTL9, MFHAS1, MFSD12, MGAM2, MGST1, MIA, MIA3, MIB1, MICA, MICAL1, MICAL2, MIMS2, MINDY3, MINPP1, MITF, MKLN1, MKRN1, MLANA, MLPH, MME, MMP1, MMP15, MMP16, MOCOS, MOCS2, MORC4, MOSMO, MOSPD2, MOXD1, MPC1, MPZ, MPZL1, MREG, MRFAP1, MRNIP, MRPL19, MRPL37, MRPL42, MRPL44, MRPS25, MRPS30, MRPS35, MRPS5, MRPS6, MRPS9, MRTFA, MRTO4, MSANTD3, MSANTD4, MSRB3, MSX2, MT1X, MT2A, MTBP, MTERF1, MTMR9, MTR, MTRR, MTSS2, MTUS1, MUC5B, MXRA7, MYEF2, MYEOV, MYL6, MYL9, MYO10, MYO1D, MYO3B, MYO5B, MYO9B, MYPN, N4BP3, NABP1, NADK, NALF2, NARS1, NARS2, NAV2, NBEA, NBPF14, NBR1, NCALD, NCAPG2, NCOA3, NCSTN, NDFIP1, NDNF, NDRG1, NECTIN3, NEDD4L, NETO2, NEU3, NF2, NFE2, NFE2L1, NFE2L3, NFKB1, NFKBIE, NGFR, NHS, NIBAN1, NIPA1, NIPAL3, NKX1-2, NKX2-4, NKX3-1, NLGN1, NLN, NOL9, NOP14, NOP56, NOP58, NOPCHAP1, NPAS1, NPAS2, NPM1, NPPC, NPTN, NPTX2, NPTXR, NQO1, NQO2, NR1H3, NR3C1, NR4A2, NR4A3, NRBF2, NREP, NRG1, NRG3, NRIP3, NRP1, NRP2, NRROS, NRXN3, NSD1, NSG1, NSMF, NSUN2, NTM, NUCB2, NUDCD3, NUDT10, NUDT11, NUDT19, NUDT4, NUP155, NUP210, NUP93, NXPE3, OAF, OAS3, OCA2, OLFML3, OMG, OPA1, OPHN1, ORC6, OSBP2, OSBPL10, OSBPL6, OSGIN2, OSMR, OST4, OSTC, OSTM1, OTUD3, OTULINL, OXCT1, P2RX6, P2RY1, P3H1, P3H2, P4HA1, P4HA2, PABPC1, PACSIN2, PAG1, PAIP1, PALS1, PAM, PAQR8, PARD3, PARP1, PARP8, PATL1, PAWR, PAX9, PBRM1, PC, PCBP1, PCDH1, PCDH7, PCDH9, PCDHB14, PCDHB15, PCDHB5, PCM1, PCNX1, PCNX2, PCSK5, PCYOX1, PDCD10, PDCD4, PDCL3, PDE4DIP, PDE7B, PDGFC, PDGFD, PDGFRA, PDGFRL, PDIA3, PDIA4, PDIA5, PDIA6, PDLIM1, PDLIM7, PDSS1, PDXDC1, PDZRN3, PEDS1, PEG10, PELI1, PELI2, PELO, PEPD, PER3, PERP, PEX26, PFKFB4, PFN2, PGAP1, PGCKA1, PGD, PGM2L1, PGM3, PGM5, PGRMC1, PHACTR1, PHACTR2, PHC2, PHLDA1, PHLPP1, PIAS2, PIAS3, PID1, PIGM, PIGN, PIGO, PIGS, PIK3AP1, PIK3C3, PIK3CD, PIK3IP1, PIK3R1, PIK3R3, PIP4K2A, PITPNM2, PKDCC, PKIG, PKMYT1, PLA2G6, PLAAT1, PLAGL1, PLAT, PLB1, PLCG1, PLD3, PLEC, PLEKHA1, PLEKHA4, PLEKHA5, PLEKHA7, PLEKHF1, PLEKHG3, PLEKHH2, PLK2, PLOD1, PLOD2, PLPP3, PLS3, PLSCR1, PLTP, PLXNA2, PLXNC1, PMAIP1, PMEL, PMEPA1, PMP2, POFUT1, POFUT2, POFUT4, POGLUT1, POGLUT2, POGLUT3, POLD2, POLE, POLE4, POLK, POLR1D, POLR1E, POLR1F, POLR2D, POLR3GL, POMT2, PON2, POU3F1, POU3F3, POU4F1, PPARGC1A, PPARGC1B, PPEF1, PPIA, PPIC, PPID, PPM1F, PPM1J, PPM1K, PPP1CC, PPP1R14C, PPP1R18, PPP1R9A, PPP2R2B, PPP2R5A, PPP4R3B, PRAF2, PRDM13, PRDM7, PRDX1, PRDX6, PREP, PREX1, PRICKLE1, PRICKLE2, PRKAR1B, PRKCA, PRKCB, PRKD3, PRKG1, PRKG2, PRMT2IP, PRMT7, PRNP, PROSER2, PRPS2, PRR5, PRSS23, PRSS35, PRTFDC1, PRTG, PRUNE2, PSAT1, PSEN2, PTBP1, PTBP3, PTCHD4, PTGES, PTGFRN, PTMA, PTPA, PTPN4, PTPRG, PTPRM, PTPRZ1, PUDP, PUF60, PUS1, PVR, PWP1, PWWP3B, PXDN, PXN, PXYLP1, PYGL, QDPR, QKI, QPCT, QSOX2, RAB11FIP4, RAB13, RAB15, RAB22A, RAB23, RAB27A, RAB32, RAB38, RAB3B, RAB3IL1, RAB3IP, RAB4B, RAB5A, RAB7B, RAB9B, RABGAP1, RAC1, RAD50, RAF1, RAI1, RALB, RALY, RAN, RANBP1, RANBP10, RAP1A, RAP2B, RAPGEF2, RASEF, RASGRF1, RASSF3, RASSF8, RAVER2, RBAK, RBFOX2, RBM11, RBM14, RBM19, RBM20, RBM38, RBM43, RBM8A, RBMS2, RBMS3, RCAN1, RCAN3, RDH11, RECK, REEP3, RELL1, REPS1, RERE, RETREG1, RETREG2, RFFL, RFLNB, RGMB, RGS1, RGS10, RGS12, RGS17, RGS20, RHOBTB2, RHOC, RHOD, RHOJ, RHOQ, RHOU, RIMKLA, RIN1, RINT1, RIPK4, RIPOR2, RMDN1, RNASEL, RND3, RNF128, RNF130, RNF144A, RNF144B, RNF150, RNF152, RNF157, RNF19B, RNF43, RNF44, RNLS, RNMT, ROBO1, ROR1, RORA, RORB, RPH3A, RPIA, RPL22L1, RPL39L, RPN1, RPN2, RPP25, RPRD1A, RPS14, RPS2, RPS24, RPS6KA1, RPS6KA4, RPS6KA5, RPS7, RRAGD, RRBP1, RRP1, RRP1B, RRP7A, RRS1, RSF1, RSL1D1, RSPH3, RTF2, RTL6, RTN1, RTN4R, RTN4RL1, RUNX1, RUNX3, S100A1, S100A13, S100A16, S100A2, S100A3, S100A4, S100A5, S100A6, S100B, S1PR2, SACK1G, SACS, SALL1, SAMD5, SAMD8, SAMM50, SARS1, SAT1, SCAF11, SCARB1, SCARB2, SCCPDH, SCEL, SCG2, SCIN, SCML4, SCRG1, SCUBE2, SCUBE3, SDC1, SDC2, SDC3, SDC4, SDCBP, SDF2, SDHC, SEC14L2, SEC24D, SEL1L, SEL1L3, SELENON, SELENOT, SELL, SEMA3B, SEMA3C, SEMA4C, SEMA5A, SEMA6A, SEMA6B, SEMA6D, SEPHS1, SEPTIN3, SEPTIN6, SEPTIN9, SERBP1, SERGEF, SERINC3, SERINC5, SERPINA3, SERPINA5, SERPINB2, SERPINB6, SERPIND1, SERPINE1, SERPINE2, SERPINH1, SERTAD1, SESN3, SET, SETDB2, SETMAR, SEZ6L2, SFMBT2, SFXN1, SGCB, SGCD, SGCE, SGMS1, SGTB, SH3BGRL, SH3BGRL3, SH3BP1, SH3BP4, SH3BP5, SH3D19, SH3PXD2A, SH3PXD2B, SH3TC2, SH3YL1, SHC1, SHC4, SHISA4, SHISA5, SHPK, SHROOM4, SIN3B, SIPA1L1, SIRPA, SKP2, SLAIN1, SLAMF7, SLC11A2, SLC12A7, SLC15A4, SLC16A4, SLC16A6, SLC16A7, SLC18A1, SLC1A1, SLC20A1, SLC25A13, SLC25A17, SLC25A33, SLC25A37, SLC25A46, SLC26A2, SLC27A4, SLC29A1, SLC2A10, SLC2A13, SLC2A3, SLC35F1, SLC35F6, SLC35G1, SLC37A1, SLC37A2, SLC37A3, SLC38A2, SLC39A14, SLC39A9, SLC44A2, SLC45A2, SLC48A1, SLC4A4, SLC4A7, SLC50A1, SLC5A3, SLC5A4, SLC6A6, SLC6A8, SLC75A1, SLC7A1, SLC7A5, SLC7A6OS, SLC7A8, SLC9A7, SLCO2B1, SLFN5, SLITRK6, SLK, SLX9, SMAGP, SMCR8, SMIM14, SMIM3, SMIM7, SMPD2, SMS, SMURF2, SMYD2, SNAI2, SNAP23, SNAP25, SNAPC4, SNCA, SNN, SNRPA1, SNRPB2, SNTB1, SNTB2, SNX1, SNX30, SNX8, SNX9, SOAT1, SORCS1, SORCS2, SORL1, SOX18, SOX2, SOX5, SP1, SP8, SPARC, SPATA6, SPATS1, SPATS2L, SPEF2, SPIRE1, SPP1, SPR, SPRED1, SPRING1, SPRR2D, SPRY2, SPRY4, SPSB1, SPTAN1, SPTBN1, SPTLC2, SREBF1, SRGAP2C, SRGN, SRI, SRPX, SRPX2, SRR, SRSF2, SRSF6, SRSF7, SS18L1, SSR1, SSR2, SSU72, ST3GAL1, ST3GAL2, ST7, ST8SIA1, ST8SIA5, ST8SIA6, STARD10, STARD7, STAT1, STAT3, STC1, STEAP1, STIM2, STK11IP, STK24, STK32A, STK35, STK39, STPG1, STRA6, STRADB, STT3B, STX3, STX7, STXBP1, STXBP4, SUB1, SUFU, SULT1A1, SUSD6, SWI5, SYK, SYNM, SYT11, SYT14, SYT6, SZT2, TAB2, TAF12, TAF7, TAFA3, TAFA5, TAMALIN, TANC2, TANK, TARS1, TBC1D10A, TBC1D16, TBC1D19, TBC1D2B, TBC1D9B, TBCEL, TBX2, TBX3, TCAF1, TCAF2, TCEANC2, TCFL5, TCN1, TCOF1, TCTN3, TDRD3, TDRD7, TDRD9, TDRKH, TENT4A, TENT5A, TEP1, TESC, TESK2, TET3, TEX15, TFAP2C, TFCP2L1, TFDP1, TGFA, TGFB1, TGFBRAP1, THBS1, THEM4, THRB, THUMPD2, TIAM1, TIGAR, TIMP1, TIMP3, TINAGL1, TIPARP, TLE4, TLR4, TLR6, TM2D2, TM4SF1, TM9SF1, TM9SF2, TM9SF3, TM9SF4, TMCC2, TMED4, TMED7-TICAM2, TMED9, TMEM100, TMEM123, TMEM158, TMEM167A, TMEM170B, TMEM179B, TMEM201, TMEM229B, TMEM268, TMEM33, TMEM47, TMEM50B, TMEM59, TMEM63A, TMEM67, TMEM87A, TMEM87B, TMEM98, TMSB4X, TMT1B, TMTC2, TMTC3, TMX3, TMX4, TNC, TNFAIP6, TNFRSF14, TNFRSF19, TNFRSF1A, TNFRSF21, TNFSF9, TNKS, TNS1, TOM1L2, TONSL, TP53I3, TPBG, TPM1, TPMT, TPPP, TRABD2B, TRAF1, TRAF5, TRAM2, TRIB1, TRIB2, TRIM24, TRIM25, TRIM4, TRIM44, TRIM48, TRIM5, TRIM56, TRIM62, TRIM63, TRIM9, TRIO, TRIP13, TRMT61A, TRNP1, TRPA1, TRPM1, TRPM3, TRPM8, TRPV2, TSC22D1, TSC22D2, TSHZ2, TSPAN10, TSPAN13, TSPAN14, TSPAN7, TSPYL2, TTBK2, TTC13, TTC19, TTC3, TTC39A, TTC39C, TTC9, TTF2, TTLL12, TTLL7, TTN, TTYH2, TTYH3, TUB, TUBA1A, TUBB2A, TUBB4A, TUSC3, TWSG1, TXNDC12, TXNDC15, TXNIP, TYRP1, TYW3, UACA, UAP1, UBA3, UBAP1L, UBE2B, UBE2W, UBFD1, UBTF, UBXN4, UBXN7, UCHL5, UCK2, UFSP2, UGCG, UGGT1, UGGT2, UGP2, UGT2B7, UGT8, ULBP1, ULBP2, UNC80, UPP1, URB2, UROS, USF2, USP11, USP53, UTP6, VAPB, VAV3, VCAN, VDAC3, VDR, VEGFA, VEGFC, VIM, VLDLR, VMA12, VMP1, VPS13A, VPS18, VPS33A, VPS35, VPS35L, VPS41, WARS1, WASF3, WBP1, WDFY2, WDR26, WDR35, WDR4, WDR43, WDR72, WEE1, WFS1, WIPF1, WIPI1, WLS, WNK4, WNT5A, WRNIP1, WWP2, WWTR1, XG, XYLB, XYLT1, YES1, YIPF5, YOD1, YPEL2, YWHAH, YWHAZ, ZBTB24, ZBTB46, ZC3H11B, ZC3H12C, ZC3H13, ZCCHC14, ZCCHC24, ZCCHC9, ZCWPW1, ZDBF2, ZDHHC11B, ZDHHC2, ZDHHC23, ZEB1, ZFAND5, ZFP14, ZFP36L1, ZFYVE16, ZFYVE26, ZKSCAN1, ZMIZ1, ZNF106, ZNF114, ZNF275, ZNF28, ZNF326, ZNF410, ZNF468, ZNF527, ZNF536, ZNF569, ZNF570, ZNF600, ZNF611, ZNF622, ZNF689, ZNF700, ZNF703, ZNF749, ZNF765, ZNF773, ZNF862, ZNG1A, ZNRF3, ZP3, ZRANB3, ZSCAN30, ZSWIM5, ZSWIM6, ZYX, ZZZ3
Column: elife-63093-supp1.xlsx-DEG_MITF-X6vsEV-SkMEL28-Unnamed_1
Caption: expressed genes (DEGs) between ΔMITF-X6 and EV-SkMel28 cells with the cut off qval <0.05 (**Supplementary file 1**)  List of differentially expressed genes identified in MITF knockdown, knockout, overexpression cell lines vs. respective controls and MITFlowvs.MITFhigh melanoma tumors in TCGA

Paper: PMC7857731 (part 2 of 5)
